Paper: PMC10552693
Gene lists read by software from the paper's tables and supplementary files (Rummagene). Names were converted to human gene symbols, whatever the organism studied; row order is not kept.

Column: ijo-63-3-05553.nxml--Gene_symbol
Caption: associated with DMFS. Furthermore, the high expression of such genes indicated an improved OS (**Table III**)  The association between the 24 differentially expressed genes and breast cancer prognosis.\HRDownregulatedIGJLOC96610ADAM6FCRL5IDO1POU2AF1CD38LAX1C8orf80SLAMF7CXCL10TNFRSF17ZNF238ELOVL7GBP4ERAP2CCR2KCNA3AMPD1LOC400759STAP1MEI1IFNGUpregulatedDSCAML1
Genes (22): AMPD1, CCR2, CD38, CXCL10, DSCAML1, ELOVL7, ERAP2, FCRL5, GBP4, HR, IDO1, IFNG, JCHAIN, KCNA3, LAX1, MEI1, NUGGC, POU2AF1, SLAMF7, STAP1, TNFRSF17, ZBTB18
